Source: Rummagene, which extracts columns of genes from supplementary tables. Genes are given as human symbols even where the study used another organism, and not in the table's order.

Genes (126): ACTR5, ADAMTS1, AHNAK, AHNAK2, AKR1A1, AKT1S1, AMBRA1, AMFR, ANKRD52, AP3S1, APAF1, APOBR, ARPC3, ARRB1, ATP5F1E, BCKDK, CAPN1, CCN2, CD151, CDA, CEP55, CFL2, CHMP1B, COPZ1, CRELD2, CSNK2A2, CYP51A1, CYRIB, DAD1, DCLK1, DHCR24, DLAT, DNAAF10, DNAJA3, DNAJC21, EHD2, EMC4, EML1, EML3, ERO1A, EZR, FIS1, FNDC3A, FTH1, FUS, GALNT7, GAS7, GIGYF1, GORASP2, GPD1L, GSTA4, GXYLT1, GYS1, H1-2, H1-4, HSD17B7, IAH1, IREB2, JADE3, JPT1, LMNA, LRRFIP1, MAP2K3, MARCKS, MCRIP1, MMP14, MOSPD2, MPP1, MT-CO2, MTCL1, NACA, NCAM1, NDUFA2, NOC2L, NOTCH2, NPM1, NRP2, OLA1, PAPSS1, PCBP1, PCLO, PDGFRA, PLIN4, PLOD2, PNKD, PPP3CA, PPP4R3A, PRKAR2B, PRRC2C, PTN, PTX3, PXN, QKI, R3HDM4, RAD23B, RALA, RBM3, RDH11, RPL14, RPL29, RPL8, RPS21, RPS25, RTN3, SEMA5A, SEPTIN5, SETD3, SIRPA, SSNA1, SSR1, TANC2, TFG, TMEM33, TMSB10, TNRC6A, TNS3, TPT1, TSPAN6, UBA52, UBE2C, USP5, VAMP7, VASP, YBX1, ZNF706, ZWINT
Column: Table_1.XLSX-DE_by_NCOA4_RNAi_FC1_5_p_05-Unnamed_3
Caption: Click here for additional data file

Paper: PMC9892431
